Source: Rummagene, which extracts columns of genes from supplementary tables. Genes are given as human symbols even where the study used another organism, and not in the table's order.

Genes (8): NBEAL2, TJP2, PRICKLE2, SALL3, CLDN5, TAMALIN, TMEM106A, GSTP1
Column: 13148_2025_Article_1930.nxml-Table_2-Gene; 13148_2025_1930_MOESM5_ESM.xlsx-MSPCR_genes-symbol

Genes (32): PITX2, RARRES1, HLF, RARB, RASSF1, CRABP2, SALL3, CYBA, TMLHE, PROM1, TJP2, LPAR1, ANXA2, SCGB3A1, CLDN5, CHST11, FOXC1, TRIP6, IRX5, SERPINB1, CDH1, EDNRB, PTGS2, HAAO, PRICKLE2, APC, GSTP1, NBEAL2, TMEM106A, KLK10, EYA2, GATA3
Column: 13148_2025_1930_MOESM7_ESM.docx-0-Gene_or_signature

Paper: PMC12247388
